Paper: PMC4433536
Source: Rummagene, which extracts columns of genes from supplementary tables. Genes are given as human symbols even where the study used another organism, and not in the table's order.

Column: v1.xml-Table_1-Gene
Genes (6): ACP1, IL10, ITGA2B, PECAM1, PF4, PTPRJ
